Paper: PMC4741787
Source: Rummagene, which extracts columns of genes from supplementary tables. Genes are given as human symbols even where the study used another organism, and not in the table's order.

Column: oncotarget-06-33587-s003.xls-heatmap-Gene_symbol
Caption: were upregulated by at least 2-fold, and 942 were downregulated by at least 2-fold (**Table S2**)
Genes (1265): SLC17A9, PLEKHA8, SVEP1, ZNF45, HSPH1, MS4A15, SERPINB11, SPC25, KANK1, LRRC8D, PIERCE1, SYCE2, L3MBTL3, SLC66A3, PRDX3, FBXO25, RBM4, AHNAK2, SH3YL1, LIPA, UGT2B17, ALCAM, HPS1, RSF1, BIRC6, SKIL, ITGA6, CLHC1, IL11RA, SLC19A1, LMBRD2, CHST13, RAD51AP1, SLC35H1, MCTP1, DNAAF3, POLR2L, CBX1, XYLT2, CWF19L1, TTBK1, KLHL29, INPP1, NCOA5, BMP2K, CCDC30, SCO1, UHRF1, PHLDB2, SNX4, DUT, RDH10, ZNF169, ANXA5, ZNF786, PTCH1, AGL, KIAA1549L, IDNK, ATP8B1, XPNPEP3, DESI2, RBM43, PTPRF, IDE, KCNN3, CARMIL2, TESK1, ACSM3, NEDD1, DOCK8, VPS25, CUL2, PDC, AXIN1, N4BP2, MTRF1, ILF3, EFR3A, TLR6, NECTIN3, MON1B, GLB1, NOS1AP, STYX, HEPH, GATAD2B, USP6NL, SIPA1L1, MBNL3, OSER1, SLFN5, H2AC16, TIMMDC1, DAPK2, CLASP2, VIT, AIG1, SPINK1, NUDCD3, SUPT3H, STX3, RTKN, PELI1, ZNF436, PALLD, FBXO2, IVL, TCAIM, HEG1, NABP1, SERPINB5, IL1R1, RPP30, PRDM1, PAPPA2, TMEM250, RNF141, ETAA1, HSPA6, TEX264, TTC23L, ABI3BP, TMEM216, ERBB3, SLC44A1, TTLL10, PER3, ZNF91, AHI1, SGMS1, KCNJ15, RCAN3, TSPYL5, CEMIP, ALDOB, KREMEN2, NXT2, ITIH3, BNIP1, ACADS, CCDC88A, CIRSR, DARS2, BBS12, LEAP2, SDF4, ABHD16A, TAB1, USP20, TFAP2A, CTSO, QRICH2, FSTL3, UBE2W, PTP4A1, COL12A1, TCN1, MYL9, STAM2, CRTAP, BZW1, TSPAN9, C6orf132, PTGS1, MATR3, TIMM23B, BROX, CCT5, ALDH1B1, ARNT2, CATSPER3, NCKAP1, OSMR, DNER, ATP7A, SATB2, UBR3, TPK1, CCT6B, SPRED2, TAF9B, PCGF3, KIAA0232, HNF4G, HECA, ARL15, TIMP3, ZFP1, DHX8, BPTF, ADAMTS12, FZD2, ZNF34, ME2, CCDC71L, MYO5A, RRP15, ADAMTSL3, RMDN1, C3orf52, SPA17, TESPA1, SLC15A2, HDX, NEURL1, SLC47A1, RAB27A, TMEM127, SIX6, MKNK1, PDK3, RNF217, VCF2, TBL1XR1, TMPRSS4, SCG5, KCNJ2, SPRED1, KIFBP, WDR62, SPART, CUL4A, TUFT1, GFPT1, PARP10, CLDN3, KIAA1549, RELL1, PWWP3B, FXYD4, SRGAP2, VTA1, ARHGAP6, LOXL3, CA5B, SH3PXD2B, NAALADL1, IFRD1, SAR1B, IPCEF1, DUSP19, HES7, ZBTB26, STON2, MGME1, TSPAN14, EVI5L, CCL20, IRS4, RLN2, SDHAF2, PARD6G, ABHD8, IFI27, BFSP1, CLIP1, EID2, HAUS6, FASTKD2, KLHL42, KRT7, SRSF1, SLAMF8, AOX1, TICRR, NMRK1, PDP1, ORMDL3, LYPLAL1, SRMS, HSPA4L, CDC50B, PPM1E, CD68, PANX2, RAB1A, ATG5, CD38, PITHD1, ASCC1, FKBP1A, ACER3, FIBIN, PODXL2, SLC6A6, INTU, GOLM2, ELK4, SYNC, DDX31, WDR48, REEP1, AFDN, APPL2, CPD, SSH1, GHRL, INO80B, NDOR1, GNPDA2, TRIM13, EPB41L4A, TMTC1, PDGFD, FRAT1, MED21, TMEM184B, CAMK2A, TASOR, EIF2AK2, CDK2AP1, SPATA16, FBXW2, MED30, WNT6, SHARPIN, PEX1, USP27X, DOCK5, ITGA9, SKIDA1, ARL14, SNAI1, TMT1B, CFAP52, PSEN2, CNP, SPECC1, TLL1, ERGIC2, DNAJB14, NFIC, SLC35G2, LEPROTL1, GPR160, PP2D1, ZNF551, SLC26A2, SCARA3, STX11, RGS20, IFNG, DSEL, PRG4, FAM186A, BMPR2, DENND11, INPP4A, MMRN1, PHACTR2, MMP12, TANC2, TGFBR3, CEP19, MAK, APOL6, GPR4, RAB31, RHNO1, ZNF607, KDSR, ZNF275, FADD, CCDC18, DDX53, PDE4D, IRAK3, DNAJC11, SRSF3, GATAD2A, NSG1, METTL23, SPATA17, VSIR, CAVIN4, SENP7, LIN28B, SETD6, TOLLIP, ZNF501, SAMD9, UPB1, STPG3, KLF12, CPNE3, TARS3, TUBB2B, PTPRJ, MMEL1, PCDHB3, TTC33, ARFGEF1, ZNF606, COLGALT2, TMEM145, DDAH1, POC1B, NUDCD1, CA13, UVSSA, MCM6, IFIT2, ZMYM1, NUPR1, KCNH7, ZBTB10, NAE1, TRIP12, ZNF254, AGTR1, PIGQ, SLC51B, PPP2R2C, PTER, TBC1D17, P2RX1, GNE, ZC3H10, TRIOBP, SLCO4A1, TRAK2, KRAS, CAPN8, ZNF396, GABRB3, HES5, EIF3J, ABHD14B, TMTC4, ZNF25, ACADSB, SERPINI1, DUSP15, CDK12, PCDHB10, AKAIN1, DIPK1B, F8, SECTM1, NLRP10, ANKRD22, GTPBP8, TUBGCP3, FAM219A, SLCO3A1, ASPM, RARB, MB21D2, TAS2R9, HFE, ALPG, GNL3L, GLIPR1, CHAC2, USP15, CDCP1, ZNF585B, OR2C3, RXYLT1, ZNF235, PKD2, SYT12, BMPR1A, DHRS3, ZBTB38, ICE2, FAM20C, KLHL41, LRRC23, TMEM107, SAMD1, ADGRE1, CNPY4, ZNF578, TMEM245, SCN7A, ST6GAL1, LFNG, CHRNB4, MRPL35, ZNF506, RTKN2, TPM1, NAGS, PDLIM5, GADD45A, ZNF574, APOBEC3A, GRAMD1C, RERG, AKAP7, CALU, CAB39, DDX28, WWP1, KLF15, CDKL3, RASSF2, ZMYND11, CSF1R, STAT6, SH3RF3, COX18, TUBB1, GLS, IGFALS, INSL3, TRMT13, USP7, HDAC4, ERP27, BCL10, CDC123, MAPK8, LSM14A, HSDL2, TLR8, DCAF15, MLLT3, L3MBTL1, GYG1, PRTN3, PSAT1, CARD18, BRS3, DACH1, IGSF1, OS9, CISD3, CFH, SOCS1, TMPRSS6, PIP4P2, CHSY1, SYK, ZFY, SLC39A10, STMP1, ZSCAN25, EDNRB, CDK19, PF4V1, EEF1AKMT1, ACSM1, HPR, GPR161, KCNA1, ALPP, HBB, PEX13, SLC25A46, C1RL, STATH, TGFB1, SYTL2, TRAPPC13, B3GALNT2, DIPK1A, OR52D1, PLK3, SNRPE, PDZD2, TAF5L, CA3, TEX35, ZNF541, CCDC62, PPP1R15A, RAPSN, AVL9, TMEM154, SRRM3, GNAI1, AFMID, PPP2R5C, PCDHB14, CYBRD1, DEPTOR, PCYT1A, QSER1, ACOX2, GPR155, MET, ATF1, ATG10, C1orf74, WFDC3, IGF2BP2, CATSPERZ, UBTF, UROS, SRPX2, UBA3, TACSTD2, GALNT8, CDK8, GAS2L3, EIF4E3, GPR85, FGF13, CCNF, ACOX1, VGLL3, HNMT, OSBPL3, LCT, TTL, RARRES1, EIF4G3, TEX46, LINGO3, SMARCA2, PRRG4, UNC80, SLC1A4, CLOCK, LIMA1, ZNF280C, PAPOLA, RNF7, PPP1R7, DNM3, CCDC6, ATL3, KLHL28, SIN3A, MAPK11, TNRC6B, WWC2, ITGA2, ANKRD50, ACTR3C, COL15A1, DENND5B, DET1, SDS, GABARAPL1, FSAF1, B3GALT6, ADGRE2, PADI1, IPO9, HCLS1, TMEM26, CXCL9, OR51B4, FLRT3, PERP, RGCC, ITPKA, TSPAN7, PAQR5, GPR83, CAP2, FMN2, IREB2, F2R, ZNF780B, DLD, CCDC182, CYP3A7, UCN, ZNF280D, RBBP6, VCPIP1, RIPK1, RASGEF1A, LSMEM1, AZI2, RPL22L1, IL6, KCTD15, SNTG1, ELOVL6, RRH, FAABTP, ABCA13, FAM135A, IQCK, STEAP3, XRN1, PLXNC1, KCNMB2, MYO3A, KCTD7, HIVEP3, ZDHHC20, ATP2A2, ASH1L, KCNIP1, HMGCS1, ZNF43, PCDHB16, BRCC3, ANTXR2, LMBR1, SEC14L4, MCTP2, REX1BD, API5, USP33, TOP2B, HRH1, KDM7A, PXDN, URB1, RSAD2, CACUL1, PPP1CB, GPR107, IFT27, SLC16A14, UBE4A, CD163L1, NAGA, RIOK2, SAXO5, TRAM2, SLAIN2, BTD, FOSL2, CSRNP3, XAF1, MYO9A, KLHL5, TCF4, RNF111, ZMAT1, DGKQ, ARHGAP18, SPAST, TSPAN8, CD19, PNPLA2, G6PC2, SCNN1A, CCDC32, SPEM1, TEX30, MAGI1, MYL5, ATXN10, FPR2, RNF157, C11orf96, SYT17, MFAP5, MAB21L2, ITIH5, ZBTB37, HOOK3, STRN, KL, TMPO, CABYR, ABCC2, ZNRF3, NRDE2, POLH, PTEN, ADAMTS5, POGLUT1, CLEC2B, ZNF460, AMMECR1, GAD2, MORC2, TRIM2, HDAC10, CEP104, TSC22D2, DCLK3, WASF3, ING3, IHO1, GEMIN6, OTP, NECTIN4, PCDH9, STXBP6, SLC30A5, TCP10L, EEIG2, CLDN11, PMCH, BTN3A3, GLCCI1, DNAJC8, DLG4, MUSK, PBX1, CD79B, DCST2, IGSF8, GPNMB, CISD2, C2orf15, GABRE, CSF2RA, CYB5R4, FXYD7, RAB12, CHRD, NOL12, LYLDT1, FBXO36, CDC42EP5, GTF2A1, PTPRR, NIPSNAP2, FOXE1, MYPN, VPS13B, ETF1, IFIT3, RTL6, KLF3, RPRD1A, MFAP3L, ABCD3, SLC16A6, MED17, ULBP1, SESN2, AMIGO2, REM1, RHEBL1, ZNF704, SAP30L, ACLY, CYB561D1, FAM117A, GPATCH2L, ITPRIPL2, ELK1, TOMM40L, SLC30A6, TRIM59, GPC2, GRPEL2, PCNP, KMT5B, FRS2, KLF7, PSMA5, TRERF1, CXCL5, ZNF768, FAM229B, BACE2, SSR1, ZBTB1, RNF213, CYP26B1, MMP24OS, PTPRG, PRKACB, RHBDD1, SLC36A4, HCFC1R1, CDH17, PMEPA1, PIGK, PLA2R1, LRP8, POFUT1, EBAG9, PGAM2, OGFOD3, SYPL2, TSR2, DDX60, MRPS18C, MYOT, NASP, RORA, CTSE, HES4, CMKLR2, TBC1D30, CPSF2, FAM120C, FAM114A1, CACNA2D2, ZNF230, TRUB1, ESRRA, THEM4, ZNF597, RAB3IP, MAP3K7CL, SPOUT1, MED13L, SLC17A4, PLPP6, DNAJB5, ZNF783, ZNF165, ZNF320, RETREG1, ZPBP, PLEKHM3, OLFM2, FZD4, BRD10, DOC2A, CREBL2, TNFSF11, SLC23A1, IFT74, ZNF571, ASPNAT, IFI6, RNF31, ZNF362, AGFG2, MESP2, CEP152, EQTN, PSORS1C1, STX12, TMCO5A, PPIL6, IL10RB, DPPA3, CD44, CBX5, SAXO1, OLIG2, DMRTA1, SERBP1, TSLIG3B, VSIG1, MRE11, JAZF1, LY6H, CACNA2D3, KDR, DCP2, PTGES, SLC25A43, LIPE, ARHGEF37, STK40, RASSF1, DGKA, GALC, P3H3, MBD2, USP38, SLC30A9, AP5M1, NUP210, SLC26A4, MSMB, DNAJC16, SPTY2D1, STARD4, ASXL2, ZNF561, MCTS1, DOCK4, PRIM2, TMEM45B, IFIT1, PDGFRL, DOLK, CARTPT, HEMK2, UEVLD, PCDH11Y, DCAF13, DUSP7, ZNF787, UBR1, EGR1, GSDME, C18orf54, H2AC8, FCRL3, GOLIM4, NSD2, RIT1, C11orf58, FAM161A, DCTN4, LRTM3, CASP3, USP9X, PROS1, IQCF1, MMP11, KCNV1, CDK20, WNT5A, DNAJC10, IKBIP, DUSP4, PEG3, JKAMP, ANKFY1, CHST3, RPL15, GXYLT1, DOK5, BID, ST6GALNAC3, TBC1D9B, SLC16A7, PAPPA, GSK3B, CARS2, ECHDC3, LPGAT1, ZNF829, TRIM62, BDH1, SFMBT1, IL1A, GPD1L, EIF4E, PPCDC, IL11, JAK2, SGCG, RYR2, ERCC4, ZSCAN12, RHOT1, FUT9, TBC1D8B, CEP89, PRICKLE1, PROSER3, PID1, TECRL, EXOC6B, COBL, TPMT, LSM3, TET1, ZNF77, TSC22D3, OLFML1, PIP4K2A, SLC6A12, NOL10, ROS1, ARRDC4, OR5K1, ZNF614, ANGPTL4, HCFC2, MIOS, LRCH1, TMED5, TLE3, AXDND1, CDH13, BBS10, LRRC73, KPNA4, SFXN3, FNDC3B, SRD5A1, POLR2K, CHRNA1, DPYD, SLFN13, SSH3, DNAJC12, PASD1, APPBP2, CFHR4, RBM34, KLHDC7A, ARMC8, ZNRF1, MATN3, MANEAL, AP1G1, PRMT6, EHHADH, NUCKS1, ZNF563, ELAPOR1, KCNAB1, SEC63, CYP2W1, TDP1, WWC3, SLC22A4, PRAMEF12, FKBP11, GART, ZNF468, GFPT2, GNL1, GPR137C, ZNF268, INTS11, SMIM14, C6orf163, GPR18, LTBP1, CUL3, FBLIM1, ZNF697, TMIE, SLC9A8, SEC22A, PON2, BNIP2, TCEAL7, CCDC28B, ST7L, SIDT1, CUL7, LCA5L, STON1, CYP2E1, DTD2, ATP11C, TCF3, BRCA2, SERPINE1, PTDSS2, BIK, GINS4, ERMARD, DTWD1, GPX8, ANGPT2, SMAD4, PLVAP, CASK, HDAC9, MAP3K20, DDIT3, ZNF106, PLEKHA2, CREB1, ABCC3, MT1G, BORCS6, PHTF2, ZNF426, TRIM6, SOWAHA, ERGIC1, ABHD6, GLP2R, GREB1, CASP6, H4C6, DIDO1, RAD54B, SIGLEC6, LRRC70, CRY2, TMC6, TNFRSF11A, EPPIN, MNDA, ETFRF1, MTMR7, PPP1R37, MCEMP1, TCP11L2, MOK, TMPRSS12, LGALS8, LILRB4, ZNF107, ARHGEF9, FLNC, TXNIP, MNS1, SERPINA12, ATP8A1, NLRP14, FNDC9, WASF1, PDE6D, ATG12, CALM1, ABHD18, RAET1E, SLC12A8, LCMT2, ZC3H12D, MPHOSPH6, CYCS, ZSCAN16, ABCG1, IL17C, TRMT10A, TSPAN33, PRRC2C, AKAP12, THAP2, BCDIN3D, ATF3, SPATA33, C1orf159, TRIM36, LPAR5, AAGAB, ELOVL7, ECHDC2, SCD, HABP4, IFT54, ARFGAP2, NCKIPSD, ABRACL, ARHGAP19, RBM20, STX7, SLC38A6, SMARCAL1, SOS1, KRT3, NOCT, TTC9, TRIM7, CYP24A1, AP1S3, FBXO3, OMA1, GSPT1, CEACAM4, RIMOC1, AGPS, TDRD7, CORIN, VPS13A, C8orf82, EXOSC3, ESYT2, ST3GAL1, EHF, EYA4, CALD1, PTH2R, TRPM1, MAPK10, ATXN1, LETMD1, PSEN1, ZNF440, EPN3, TXNDC15, SELENOP, PAPSS2, CACNG8, BEST1, EVA1C, FKTN, CHST11, ARL6IP6, C9, TMEM64, CERS6
